Paper: PMC7452010 (part 1 of 2)
Gene lists read by software from the paper's tables and supplementary files (Rummagene). Names were converted to human gene symbols, whatever the organism studied; row order is not kept.

Column: mmc6.xlsx-Sheet1-Gene_symbol
Caption: S6 in the high-immunity cohort, and 346 positively correlated and 939 negatively correlated genes (**Table S7**)  Table S7The List of the Genes with Expression-Methylation Correlations in Low-Immunity Cohort
Genes (1266): A1CF, AACS, ABCA3, ABCA8, ABCF3, ABHD2, ABLIM1, ABT1, ABTB3, ACACA, ACAP1, ACE2, ACLY, ACOT7, ACOX1, ACOXL, ACP1, ACSL3, ACSL5, ACSM5, ADARB2, ADCY2, ADCY8, ADD3, ADPRHL1, ADRM1, AEBP2, AFMID, AGAP1, AGAP2, AGBL1, AGL, AGR2, AHDC1, AJAP1, AKAP13, AKAP3, AKR7A3, AKT3, ALAD, ALCAM, ALDH3A1, ALDH3B2, ALG14, ALPK1, ALPK3, ALX1, AMMECR1L, AMOTL2, ANKMY2, ANKRD10, ANKRD11, ANKRD33B, ANKRD37, ANKS1B, AOPEP, AP2A2, AP3B2, APBB1IP, APOBEC1, APOD, AQP4, ARB2A, ARF4, ARFIP2, ARHGAP15, ARHGAP24, ARHGAP28, ARHGAP9, ARHGEF1, ARHGEF12, ARID1B, ARL13B, ARNT, ARSG, ARTN, ARV1, ARX, ASAH1, ASAP2, ASB16, ASB2, ASB4, ASB6, ASCC2, ASRGL1, ATF7, ATG7, ATL2, ATOH7, ATP10A, ATP11A, ATP13A4, ATP1B1, ATP2B4, ATP2C2, ATP4B, ATP6V0A4, ATP6V1C1, ATP8B3, ATPSCKMT, ATRNL1, ATXN7L1, AUTS2, B4GALNT2, B4GALT3, BAG3, BAHCC1, BAIAP2, BAIAP2L1, BAIAP2L2, BANP, BBOX1, BCAS1, BCKDHB, BCL2L15, BCOR, BDH1, BET1, BEX1, BFSP1, BIN2, BLCAP, BLK, BMERB1, BMF, BMP5, BMPR1A, BMPR1B, BNIP3L, BNIPL, BRDT, BRI3, BSN, BTBD6, BTBD7, BTNL2, BZW2, C10orf71, C11orf52, C15orf61, C17orf58, C17orf75, C1QTNF1, C1orf116, C1orf21, C1orf210, C2orf68, C3orf49, C4BPA, C4orf36, C6orf136, C8orf34, C8orf58, C9orf152, CA10, CABLES1, CABYR, CACHD1, CACNA1A, CACNA1C, CACNA1E, CACNA1H, CACNA2D4, CADM3, CADPS2, CALD1, CAMK1D, CAMK2G, CAPN2, CARD10, CARD11, CARD14, CARD16, CASP1, CASZ1, CBFA2T2, CBFA2T3, CBLC, CBLN2, CBX4, CCDC120, CCDC126, CCDC149, CCDC150, CCDC160, CCDC68, CCDC69, CCDC88C, CCDC92, CCN4, CCND1, CCNG2, CCNY, CCT4, CD1B, CD1C, CD1E, CD33, CD44, CD46, CD55, CD81, CD9, CDC42BPG, CDC42EP4, CDC50B, CDH1, CDH10, CDH13, CDH26, CDH4, CDIN1, CDK5RAP1, CDK6, CDKAL1, CDRT4, CELSR1, CENATAC, CENPL, CEP15, CEP68, CEP70, CFAP90, CFLAR, CGA, CGN, CHD7, CHMP2B, CHMP4C, CHRNA2, CHRNA4, CHRNA9, CHST12, CHST8, CIITA, CLDN4, CLDN8, CLIC5, CLIC6, CLIP2, CLMB, CLP1, CMIP, CMKLR1, CMYA5, CNGA3, CNGB3, CNNM1, CNNM2, CNOT12, CNST, CNTD1, COG1, COG2, COG7, COL11A2, COL23A1, COL4A2, COQ3, CORIN, COX15, COX19, COX6C, CPB2, CPEB1, CPEB3, CPNE2, CPZ, CRB3, CREB3L2, CREB5, CREBBP, CRIM1, CRP, CRY1, CSGALNACT1, CSMD1, CSMD2, CSNK1D, CSNK1G3, CSRNP1, CSTPP1, CTBP2, CUL4A, CUX1, CX3CR1, CXADR, CXCL17, CYB5A, CYP2C18, CYP3A43, CYTH3, DAPK1, DAZAP2, DBNDD1, DBX2, DDR1, DEF6, DEFB118, DENND3, DGCR2, DGKD, DGKH, DGUOK, DHCR24, DHX29, DHX36, DISP1, DIXDC1, DLC1, DLG2, DLGAP3, DLK2, DMBT1, DMPK, DNAH14, DNAH17, DNAH9, DOC2B, DOCK2, DOCK4, DORIP1, DPF3, DPP4, DPP6, DRC4, DST, DSTN, DTYMK, DYM, DYNC1H1, DYNLL1, DYRK2, EBF3, ECE1, EDN3, EEF2K, EGFL8, EGFLAM, EHF, EHHADH, EHMT2, EIF4E3, ELF2, ELF3, ELF5, ELL3, ELMO1, ELMO3, ELOVL5, ELOVL6, EML4, ENAH, ENOSF1, ENPP1, ENTPD3, EPHA1, EPHB4, EPHB6, EPN3, ERBB2, ERBB3, ERC2, ERI3, ERICH1, ERLIN2, ERRFI1, ESD, ESR1, ETS1, ETV6, EXPH5, EYS, F11R, F3, F7, FABP9, FAM131B, FAM135B, FAM178B, FAM184A, FAM78A, FAM78B, FARP1, FBLN2, FBXL22, FBXL7, FBXO21, FBXW4, FCER1A, FCRLB, FDFT1, FER1L5, FERMT1, FEZ2, FFAR1, FFAR2, FGFR2, FHAD1, FHOD1, FILIP1, FIP1L1, FKBPL, FLI1, FLRT2, FMNL1, FNDC3A, FNIP2, FOXK2, FOXN3, FOXP1, FOXP2, FOXP4, FOXR2, FREM2, FRK, FRMD4A, FRMD6, FSCN2, FSTL4, FURIN, FXR2, FXYD3, FZD5, FZD6, FZD9, GABBR1, GABRA5, GABRB3, GALM, GALNT9, GANAB, GAS2L3, GAS7, GATAD2A, GCLM, GCNT2, GCNT3, GDF5, GDPD3, GDPD4, GEM, GEMIN7, GFI1B, GFRA1, GFRA3, GINS2, GIP, GIPC3, GLCE, GLI1, GLI3, GLS, GMDS, GNA12, GNG12, GNG2, GNG7, GNL3, GNPNAT1, GNRH2, GNS, GOLPH3, GORASP2, GOT1, GP2, GPA33, GPD1L, GPR157, GPR160, GPR18, GPR26, GPR39, GPR45, GPR68, GPRC5B, GPT2, GPX2, GPX5, GPX6, GRAMD1B, GRB10, GRB7, GREB1, GRIA4, GSDMC, GSPT1, GSTA1, GSTA4, GSTP1, GTF2B, GTF2E2, GUCA2A, GYPC, H2BC12, HAPSTR1, HAVCR1, HDAC4, HDAC9, HERC1, HGD, HIVEP3, HK1, HKDC1, HLA-B, HLA-DOA, HLA-DQB2, HLA-E, HMGA2, HNF1A, HNF1B, HOOK3, HOPX, HOXA9, HOXD3, HPSE2, HRH1, HS3ST2, HS3ST4, HS6ST1, HSD17B1, HSD17B2, HSPA4L, HSPB9, HYDIN, IFNG, IGF2BP1, IGF2BP2, IGF2R, IKZF1, IL12A, IL16, IL17RE, IL20RA, IL36R, ILRUN, INPP5A, IQSEC2, IRS2, ITCH, ITGA6, ITGB2, ITIH2, IVL, IYD, JAK3, JDP2, JMJD1C, JMJD7-PLA2G4B, JOSD1, JPH1, JUP, KAZALD1, KCNA5, KCNAB2, KCNE4, KCNIP4, KCNK16, KCNN3, KCNQ1, KCNQ2, KCNS3, KCTD1, KCTD6, KHDC1L, KIAA0319L, KIAA0753, KIAA1549, KIF12, KIF1B, KIF25, KIF26A, KIF3B, KIF6, KIFC3, KITLG, KLB, KLC4, KLF5, KLHDC2, KLHDC9, KLHL27, KLHL29, KLHL6, KRABD2, KRT1, KRT2, KRT8, KRTAP3-1, KRTCAP3, KSR1, KTN1, LAMB3, LAPTM4B, LARP1B, LARP4, LCA5, LCE1A, LCLAT1, LCN2, LCP1, LCP2, LDB2, LDLR, LDLRAD3, LDLRAP1, LEPR, LGALS8, LGR4, LHFPL4, LIMCH1, LIMD1, LMO7, LMTK2, LONRF2, LPA, LRCH1, LRFN2, LRIG1, LRP1B, LRP5, LRRC1, LRRC2, LRRN4, LSAMP, LSP1, LTBP1, MAEA, MAG, MAGEA12, MAGI1, MAGI2, MAGI3, MAGOHB, MAL2, MALL, MAML2, MAML3, MANF, MAP1S, MAP2K6, MAP3K5, MAP4K1, MAPKAP1, MAPT, MARK2, MAT1A, MB, MBNL2, MBP, MBTD1, MCF2L, MCM7, ME1, MECOM, MED13L, MED25, MEGF9, MESP1, MEST, MFHAS1, MGMT, MGST1, MIER1, MINK1, MIPEP, MKS1, MLEC, MLPH, MMP13, MMP16, MMP26, MMS19, MNDA, MOCOS, MON1A, MPL, MPPED1, MPZL2, MR1, MRPL15, MRPS25, MRPS28, MSMB, MTIF3, MTPN, MTSS1, MUC1, MUC15, MUC20, MUC21, MXI1, MYCBP2, MYO18A, MYO1E, MYO1F, MYO7A, MYOM2, MYT1, MYT1L, NADK, NAPEPLD, NAV1, NAV2, NBL1, NCCRP1, NCKAP5, NCOA2, NCOA7, NDRG1, NEB, NECAB3, NEDD4L, NEK6, NET1, NEXN, NFATC1, NFIA, NFIB, NFKBIZ, NGEF, NHLRC1, NHSL3, NIBAN2, NLRC3, NLRP13, NLRP3, NLRP8, NME2, NOD1, NPAS2, NPAS4, NQO1, NR0B2, NRBF2, NRG3, NRSN2, NRXN1, NRXN2, NRXN3, NSMCE2, NSUN7, NTF3, NTM, NTN1, NTRK3, NUAK2, NUDT4, NUP210L, NUP98, NXN, OAT, OBSCN, OCLN, OLFML3, OPA3, OPN3, OPRD1, OR10G4, OR2B11, OR2W3, OR3A2, OR5V1, OS9, OSGIN1, OSMR, OTUD7B, OTX1, P2RY2, PACSIN2, PADI1, PAEP, PAK1, PALM2AKAP2, PAM, PANX2, PAPOLG, PAQR6, PARN, PARP11, PAWR, PBX1, PBXIP1, PCGF1, PCK1, PCMT1, PCSK5, PDE2A, PDE4D, PDE6B, PDGFA, PDGFD, PDIK1L, PDLIM2, PDSS2, PEDS1, PEG3, PELI2, PER2, PERP, PEX19, PFKFB2, PFN2, PGC, PGD, PHACTR1, PHACTR2, PHKG1, PHLPP1, PIK3C2G, PIK3CD, PIK3R1, PIK3R5, PIP5K1A, PIWIL1, PKHD1, PKNOX2, PKP3, PKP4, PLA2G10, PLA2G12B, PLA2G4F, PLAAT4, PLBD2, PLCH1, PLCH2, PLEKHA6, PLEKHA7, PLEKHF2, PLS1, PLXNB1, PLXNC1, PMVK, POF1B, PON2, PON3, POR, PPARGC1A, PPCDC, PPFIA1, PPFIBP2, PPIL4, PPL, PPP1R3B, PPP2CA, PPP2CB, PPP2R1B, PPP3CC, PPRC1, PPT2, PRAME, PRAMEF20, PRDM16, PRELP, PREX1, PRIMA1, PRKAG2, PRKAR2B, PRKCB, PRKCE, PRKD1, PRLHR, PRLR, PROC, PROM2, PROZ, PRR15L, PRR5-ARHGAP8, PRRT3, PRRX2, PRSS1, PRSS27, PRSS8, PSD3, PSMB2, PSMB7, PSMB9, PSMD14, PSORS1C1, PTK2, PTK7, PTP4A1, PTPN12, PTPN6, PTPRE, PTPRN2, PUM1, PUSL1, PYCR1, PYHIN1, RAB17, RAB25, RAB33B, RAB37, RABGAP1L, RABL3, RALGPS1, RALYL, RAN, RANGRF, RARA, RASA3, RASAL3, RASD1, RASEF, RASGRP2, RASSF3, RAVER1, RBKS, RBM19, RBM47, RBMS1, RBMS3, RBP7, RBPMS, RCBTB1, RDH10, RECQL5, RERE, RFX4, RGMA, RGS11, RHBDD1, RHOB, RHOBTB2, RHOBTB3, RILP, RIN2, RIN3, RIT1, RNASE4, RNF43, ROR1, RORB, ROS1, RPH3AL, RPL24, RPS26, RPS6KA2, RPS6KC1, RRM2B, RSPRY1, RTKN, RTN4RL1, RXRB, RYBP, S100A10, S100B, S100P, SACK1H, SAMD9, SCAMP5, SCCPDH, SCD, SCEL, SCG5, SCGB1D1, SCIN, SCNN1A, SCNN1D, SDC4, SDCBP2, SDCCAG8, SDK1, SDK2, SDR16C5, SEC23B, SEC63, SECTM1, SELENBP1, SEMA3B, SEMA3D, SEMA4A, SEMA5A, SEPHS1, SEPHS2, SERPINB5, SERPINC1, SERPINF2, SFTA2, SFTPD, SGCD, SGK2, SGSM2, SH2D3C, SH3BP4, SH3GLB2, SH3PXD2B, SHANK1, SHB, SHISA9, SHMT1, SHROOM3, SIGLEC14, SIK1, SIK2, SIRPA, SIRPB1, SIRPG, SIX4, SLA2, SLAIN2, SLAMF8, SLC11A2, SLC12A5, SLC15A2, SLC19A2, SLC1A2, SLC22A23, SLC24A3, SLC25A30, SLC25A37, SLC29A2, SLC35B3, SLC36A1, SLC39A11, SLC39A13, SLC39A4, SLC44A2, SLC44A3, SLC44A4, SLC45A4, SLC46A3, SLC4A1AP, SLC4A2, SLC67A1, SLC67A2, SLC6A12, SLC75A1, SLC7A11, SLC8A3, SLC9A3, SLCO4A1, SLIT3, SLITRK6, SLMAP, SMAD3, SMAD7, SMPD3, SMTNL1, SNCAIP, SNED1, SNRNP48, SNRPE, SNTB1, SNTG2, SNX10, SOD3, SORBS2, SORBS3, SORCS2, SORCS3, SORT1, SOX15, SOX6, SOX8, SPAG1, SPATA13, SPINT1, SPINT2, SPON1, SPRR1A, SPRR2A, SPRR2D, SPRR3, SPSB4, SRBD1, SRC, SRD5A3, SRGAP1, SS18L2, ST3GAL3, ST3GAL4, ST6GALNAC1, ST6GALNAC4, STAT1, STAT4, STAU2, STIM1, STIM2, STK24, STK32B, STMN1, STOX2, STX19, SUB1, SULF1, SULF2, SVIL, SYN3, SYNE1, SYNE2, SYT11, SYTL2, TACC2, TAF4, TAF4B, TAFA4, TALDO1, TAP1, TAS1R3, TATDN1, TBC1D1, TBC1D2, TBC1D22B, TBC1D24, TBC1D4, TBC1D8, TBCD, TBCEL, TC2N, TCF12, TCN1, TCP11L2, TEAD3, TEF, TEX55, TFF1, TFF3, TGIF1, TGIF2LY, THADA, THNSL2, THRB, TIMP2, TINAG, TIPIN, TK2, TKT, TLN2, TLR4, TM2D3, TMED6, TMEM126A, TMEM132B, TMEM132C, TMEM132D, TMEM132E, TMEM135, TMEM177, TMEM209, TMEM41A, TMEM79, TMEM87A, TMPRSS13, TMPRSS4, TNFRSF8, TNIK, TNK1, TNXB, TOLLIP, TOM1L1, TOP6BL, TOX3, TPD52, TPK1, TPO, TRAK1, TRAP1, TRAPPC9, TRIM11, TRIM16, TRIM2, TRIM27, TRIM58, TRIT1, TRPM2, TSKU, TSNARE1, TSPAN1, TSPAN14, TSPAN5, TSPAN8, TTC23, TTC33, TTC39A, TTLL8, TWIST2, TXNRD1, UAP1, UBAC2, UBASH3B, UBE2D1, UBE2E1, UCN3, UNC13A, UNKL, USP13, USP43, USP47, UST, UTP23, UTRN, VAMP5, VAV1, VAV3, VEGFA, VOPP1, VPS13D, VPS37C, VPS53, VTI1A, VWCE, WASL, WDFY2, WDR20, WDR25, WDR35, WDR36, WDR37, WDR64, WDR70, WDSUB1, WFDC10A, WHR1, WIPF1, WSCD2, WWOX, XAGE5, XDH, XKR6, XKRX, YIPF4, YIPF7, YOD1, YPEL2, YTHDC1, YTHDF2, ZBED3, ZBTB12, ZBTB22, ZBTB46, ZCCHC14, ZDHHC9, ZEB2, ZFHX3, ZFP41, ZFYVE21, ZMIZ1, ZMYND11, ZMYND15, ZMYND8, ZNF219, ZNF22, ZNF280A, ZNF397, ZNF423, ZNF511, ZNF517, ZNF536, ZNF572, ZNF611, ZNF615, ZNF704, ZNF710, ZNF716, ZNF772, ZNF790, ZNF804B, ZNF831, ZNRF3, ZSCAN1, ZSCAN18, ZSCAN2, ZSCAN5B

Column: mmc4.xlsx-Sheet1-gene
Caption: were identified according to the standard of Δbeta >0.15 and FDR <0.05 (Figure 4A; **Table S3**)  Table S3The List of the Differentially Methylated Probes
Genes (2272): A1CF, AACS, ABCA3, ABCA4, ABCA8, ABCB5, ABCF3, ABCG8, ABHD10, ABHD17C, ABHD2, ABL2, ABLIM1, ABT1, ABTB2, ABTB3, ACACA, ACAP1, ACE2, ACER1, ACER3, ACLY, ACOT7, ACOX1, ACOXL, ACP1, ACSL3, ACSL5, ACSM5, ACTL9, ACTR2, ADAMTS10, ADAMTS12, ADAMTS2, ADARB1, ADARB2, ADCY10, ADCY2, ADCY3, ADCY8, ADD3, ADGRA1, ADGRA3, ADGRB1, ADGRD1, ADGRF1, ADGRF5, ADGRG1, ADGRG6, ADGRV1, ADORA3, ADPRHL1, ADRM1, AEBP2, AEN, AFF1, AFF3, AFMID, AGAP1, AGAP2, AGBL1, AGBL2, AGL, AGO4, AGPAT3, AGR2, AHDC1, AJAP1, AJUBA, AKAP13, AKAP3, AKR7A3, AKT3, ALAD, ALCAM, ALDH1L2, ALDH3A1, ALDH3B2, ALG14, ALK, ALKBH8, ALPK1, ALPK3, ALX1, AMMECR1, AMMECR1L, AMOTL2, AMZ1, ANG, ANGEL2, ANGPTL6, ANK2, ANK3, ANKMY2, ANKRD10, ANKRD11, ANKRD13A, ANKRD22, ANKRD33B, ANKRD37, ANKRD40CL, ANKRD44, ANKRD9, ANKS1B, ANO2, ANO5, ANO8, ANXA2, ANXA4, AOPEP, AP1S3, AP2A2, AP3B2, AP4S1, APBB1IP, APBB2, APLP2, APMAP, APOB, APOBEC1, APOD, APOE, AQP4, AQP5, ARB2A, ARF4, ARFIP2, ARHGAP15, ARHGAP18, ARHGAP24, ARHGAP28, ARHGAP32, ARHGAP45, ARHGAP9, ARHGEF1, ARHGEF12, ARHGEF17, ARHGEF28, ARID1B, ARID5B, ARL13B, ARL2, ARMH1, ARNT, ARPP21, ARSG, ARTN, ARV1, ARX, ASAH1, ASAP2, ASB16, ASB2, ASB4, ASB6, ASCC1, ASCC2, ASCL4, ASIC2, ASRGL1, ASTN1, ASXL1, ATAT1, ATF7, ATG10, ATG16L2, ATG7, ATL2, ATOH7, ATP10A, ATP11A, ATP13A4, ATP13A5, ATP1A2, ATP1B1, ATP2B2, ATP2B4, ATP2C2, ATP4B, ATP6V0A2, ATP6V0A4, ATP6V1C1, ATP8B3, ATPSCKMT, ATRNL1, ATXN1, ATXN7L1, AUTS2, AXDND1, AZGP1, B4GALNT2, B4GALNT3, B4GALT3, B4GALT5, BABAM2, BAG3, BAHCC1, BAIAP2, BAIAP2L1, BAIAP2L2, BANP, BBOF1, BBOX1, BCAS1, BCAS3, BCDIN3D, BCKDHB, BCL2L1, BCL2L15, BCO1, BCOR, BDH1, BEND4, BEST2, BET1, BEX1, BFSP1, BIN2, BLCAP, BLK, BMERB1, BMF, BMP5, BMP6, BMPER, BMPR1A, BMPR1B, BMPR2, BNC2, BNIP3L, BNIPL, BPIFB2, BRCA1, BRD4, BRDT, BRI3, BRINP2, BRSK2, BSN, BTAF1, BTBD17, BTBD18, BTBD6, BTBD7, BTNL2, BZW2, C10orf71, C11orf52, C11orf91, C15orf61, C17orf58, C17orf75, C1QTNF1, C1QTNF6, C1QTNF7, C1orf116, C1orf21, C1orf210, C1orf56, C2orf68, C3orf49, C4BPA, C4orf36, C4orf51, C6, C6orf136, C6orf52, C8orf34, C8orf58, C9, C9orf152, CA10, CABCOCO1, CABLES1, CABYR, CACHD1, CACNA1A, CACNA1C, CACNA1E, CACNA1G, CACNA1H, CACNA2D4, CACNB2, CACNG3, CADM3, CADPS2, CALCOCO2, CALCR, CALD1, CALHM3, CALHM4, CALHM5, CALN1, CAMK1D, CAMK2G, CAMTA1, CAP2, CAPN13, CAPN2, CARD10, CARD11, CARD14, CARD16, CARMIL2, CASC3, CASP1, CASP6, CASZ1, CAVIN1, CBFA2T2, CBFA2T3, CBLC, CBLN2, CBX4, CCDC120, CCDC126, CCDC146, CCDC149, CCDC150, CCDC160, CCDC18, CCDC186, CCDC198, CCDC42, CCDC68, CCDC69, CCDC88C, CCDC9, CCDC92, CCDC93, CCDC9B, CCN1, CCN4, CCND1, CCNG2, CCNY, CCT4, CCT6A, CCZ1B, CD1B, CD1C, CD1E, CD244, CD33, CD44, CD46, CD55, CD81, CD82, CD9, CDC42BPG, CDC42EP4, CDC50B, CDH1, CDH10, CDH11, CDH12, CDH13, CDH22, CDH26, CDH4, CDIN1, CDK5R1, CDK5RAP1, CDK6, CDKAL1, CDRT4, CELF2, CELF5, CELF6, CELSR1, CENATAC, CENPL, CEP112, CEP15, CEP170B, CEP68, CEP70, CFAP141, CFAP45, CFAP65, CFAP90, CFDP1, CFLAR, CGA, CGN, CHD5, CHD7, CHD9, CHMP2B, CHMP4C, CHRM1, CHRNA2, CHRNA4, CHRNA9, CHST12, CHST8, CHTF18, CIITA, CIMAP1A, CLCC1, CLCN5, CLCN7, CLDN4, CLDN8, CLEC3A, CLEC4G, CLEC4M, CLIC5, CLIC6, CLIP2, CLIP4, CLK2, CLMB, CLMP, CLP1, CLYBL, CMBL, CMIP, CMKLR1, CMSS1, CMYA5, CNEP1R1, CNGA3, CNGB3, CNN3, CNNM1, CNNM2, CNOT11, CNOT12, CNPY4, CNST, CNTD1, CNTN3, CNTN4, CNTNAP2, CNTNAP5, COG1, COG2, COG5, COG7, COL11A2, COL12A1, COL23A1, COL26A1, COL4A2, COL5A1, COL6A1, COL6A5, COQ3, CORIN, COX15, COX19, COX6C, CPB2, CPEB1, CPEB3, CPNE2, CPZ, CRABP1, CRADD, CRB3, CREB3L2, CREB5, CREBBP, CRIM1, CRP, CRY1, CSGALNACT1, CSMD1, CSMD2, CSMD3, CSNK1D, CSNK1E, CSNK1G1, CSNK1G3, CSRNP1, CST11, CST6, CSTPP1, CT45A1, CTBP2, CTIF, CTNND2, CUL4A, CUX1, CUX2, CWC27, CX3CR1, CXADR, CXCL17, CXXC5, CYB5A, CYBRD1, CYP2C18, CYP2E1, CYP3A43, CYTH3, DAPK1, DAZAP2, DBNDD1, DBNL, DBX2, DCN, DDC, DDR1, DDX5, DEF6, DEFB104B, DEFB107A, DEFB118, DEFB121, DEFB135, DENND1A, DENND3, DENND5A, DEPDC7, DEPTOR, DGCR2, DGKD, DGKH, DGKI, DGUOK, DHCR24, DHRS11, DHX29, DHX32, DHX36, DIP2C, DIRAS1, DISC1, DISP1, DIXDC1, DLC1, DLG2, DLGAP2, DLGAP3, DLK2, DMBT1, DMPK, DNAH10, DNAH14, DNAH17, DNAH6, DNAH9, DNAJB13, DNAJC5B, DNM3, DOC2B, DOCK2, DOCK4, DOP1B, DORIP1, DPF3, DPP4, DPP6, DRC4, DRD3, DST, DSTN, DTYMK, DUSP15, DUSP29, DYM, DYNC1H1, DYNC1I1, DYNLL1, DYRK2, EBF3, ECE1, ECI1, EDAR, EDN3, EEF2K, EFCAB14, EFCC1, EGFL8, EGFLAM, EHF, EHHADH, EHMT2, EIF2AK2, EIF4E3, EIPR1, ELF2, ELF3, ELF5, ELFN1, ELL3, ELMO1, ELMO3, ELMOD3, ELN, ELOVL5, ELOVL6, ELSPBP1, EMC3, EML3, EML4, EML6, ENAH, ENOSF1, ENPP1, ENTPD3, EPHA1, EPHA3, EPHB4, EPHB6, EPN1, EPN3, ERBB2, ERBB3, ERC1, ERC2, ERI3, ERICH1, ERLIN2, ERO1B, ERP27, ERRFI1, ESD, ESM1, ESR1, ESYT2, ETS1, ETV5, ETV6, EVA1C, EXOC4, EXOC6B, EXPH5, EXT1, EYS, F11R, F3, F7, FAABTP, FAAH, FABP9, FAF1, FAM131B, FAM135B, FAM178B, FAM180A, FAM184A, FAM20C, FAM222A, FAM53A, FAM78A, FAM78B, FAM8A1, FANK1, FAP, FARP1, FASTK, FBLN2, FBXL16, FBXL20, FBXL22, FBXL7, FBXO21, FBXO41, FBXW4, FCER1A, FCHO1, FCRLB, FDFT1, FER1L5, FERMT1, FEZ2, FFAR1, FFAR2, FFAR3, FGD4, FGF6, FGFR2, FHAD1, FHIT, FHOD1, FILIP1, FIP1L1, FKBP1A, FKBPL, FLG2, FLI1, FLRT2, FLT1, FMN2, FMNL1, FN1, FN3KRP, FNDC1, FNDC3A, FNDC3B, FNDC5, FNIP1, FNIP2, FOXI1, FOXK1, FOXK2, FOXN3, FOXP1, FOXP2, FOXP4, FOXR2, FPR1, FPR2, FREM2, FREY1, FRK, FRMD4A, FRMD6, FRS2, FRY, FSCN2, FSTL4, FUCA1, FURIN, FXN, FXR2, FXYD3, FZD5, FZD6, FZD9, GABBR1, GABRA5, GABRB3, GABRE, GALM, GALNT13, GALNT2, GALNT9, GALP, GALR1, GANAB, GAS2, GAS2L1, GAS2L3, GAS7, GATAD2A, GBE1, GCC1, GCLM, GCNT2, GCNT3, GDF10, GDF5, GDI2, GDPD3, GDPD4, GEM, GEMIN7, GET3, GFI1B, GFOD1, GFRA1, GFRA3, GHRL, GIMAP4, GINS2, GINS4, GIP, GIPC3, GLCE, GLI1, GLI3, GLRX2, GLS, GLYATL3, GMDS, GMPR, GNA12, GNAT3, GNG12, GNG2, GNG7, GNL3, GNPNAT1, GNRH2, GNS, GOLPH3, GON4L, GORASP2, GOT1, GP2, GP5, GPA33, GPC6, GPD1L, GPD2, GPR155, GPR157, GPR160, GPR18, GPR26, GPR37L1, GPR39, GPR45, GPR68, GPR78, GPRC5A, GPRC5B, GPT2, GPX2, GPX5, GPX6, GRAMD1B, GRAMD2A, GRAMD2B, GRB10, GRB7, GREB1, GRIA4, GRID2IP, GRIN2A, GRM4, GRM8, GRXCR1, GSDMC, GSE1, GSG1L, GSPT1, GSTA1, GSTA4, GSTP1, GTF2A1L, GTF2B, GTF2E2, GUCA2A, GUF1, GYPC, H2AC1, H2BC1, H2BC12, H3-4, HAO2, HAPSTR1, HAVCR1, HBB, HCAR1, HDAC4, HDAC8, HDAC9, HDLBP, HECW1, HEPH, HEPN1, HERC1, HERC3, HGD, HIPK3, HIVEP3, HK1, HKDC1, HLA-B, HLA-DOA, HLA-DQA2, HLA-DQB2, HLA-E, HLCS, HMGA2, HMGB4, HNF1A, HNF1B, HOMER1, HOOK2, HOOK3, HOPX, HOXA3, HOXA9, HOXB3, HOXD3, HPSE2, HRH1, HRK, HS3ST2, HS3ST3A1, HS3ST4, HS6ST1, HSD17B1, HSD17B2, HSD3B7, HSPA12B, HSPA1L, HSPA2, HSPA4L, HSPB9, HTR3A, HYDIN, IDO1, IDUA, IFFO1, IFNG, IGF2BP1, IGF2BP2, IGF2R, IGFL2, IGFL4, IKZF1, IL12A, IL12RB2, IL16, IL17D, IL17RE, IL17REL, IL19, IL1RAPL2, IL20RA, IL36R, IL4R, IL5RA, ILRUN, IMMP2L, INAVA, INF2, INHBB, INPP5A, INPP5J, INSYN2B, INTS6, IPCEF1, IQCC, IQCK, IQSEC2, IRAG1, IRAK3, IRF2BPL, IRF4, IRF7, IRS2, ITCH, ITGA2, ITGA6, ITGB2, ITGB6, ITIH2, ITIH4, IVL, IYD, JAK3, JAKMIP3, JAM3, JAML, JARID2, JAZF1, JCAD, JDP2, JHY, JMJD1C, JMJD7-PLA2G4B, JOSD1, JPH1, JUP, KANK2, KAT2A, KAT6B, KAT8, KAZALD1, KCNA1, KCNA5, KCNA6, KCNA7, KCNAB2, KCNE1, KCNE4, KCNIP3, KCNIP4, KCNJ1, KCNJ16, KCNK12, KCNK16, KCNMA1, KCNN3, KCNQ1, KCNQ2, KCNS3, KCNT1, KCTD1, KCTD11, KCTD12, KCTD16, KCTD6, KDF1, KDM4B, KHDC1L, KIAA0319L, KIAA0753, KIAA1549, KIF12, KIF13A, KIF1B, KIF25, KIF26A, KIF2B, KIF3B, KIF6, KIFC2, KIFC3, KIR2DS4, KIRREL1, KIRREL3, KISS1, KITLG, KLB, KLC4, KLF12, KLF5, KLHDC2, KLHDC9, KLHL27, KLHL29, KLHL35, KLHL6, KLKB1, KMT2E, KMT5B, KNDC1, KPRP, KRABD2, KRT1, KRT18, KRT2, KRT23, KRT39, KRT4, KRT5, KRT8, KRT80, KRTAP10-6, KRTAP11-1, KRTAP13-2, KRTAP19-3, KRTAP20-3, KRTAP21-2, KRTAP23-1, KRTAP24-1, KRTAP25-1, KRTAP3-1, KRTAP7-1, KRTAP8-1, KRTCAP3, KSR1, KTN1, KYNU, LAD1, LAMB2, LAMB3, LAMB4, LAPTM4B, LARP1B, LARP4, LATS2, LCA5, LCE1A, LCE1B, LCE2A, LCE2B, LCE2D, LCE3D, LCE4A, LCE6A, LCK, LCLAT1, LCN2, LCP1, LCP2, LDB2, LDLR, LDLRAD3, LDLRAP1, LELP1, LEMD2, LEPR, LGALS8, LGR4, LHFPL1, LHFPL4, LIG4, LILRB5, LIMA1, LIMCH1, LIMD1, LIMK2, LMLN, LMO7, LMTK2, LOC728392, LONP2, LONRF2, LPA, LPAR4, LPP, LRCH1, LRCH3, LRFN2, LRIG1, LRIT2, LRP1, LRP1B, LRP5, LRRC1, LRRC2, LRRC28, LRRC32, LRRC71, LRRC73, LRRFIP1, LRRN4, LSAMP, LSMEM1, LSP1, LTBP1, LTBP3, LYPLA2, LYPLAL1, LYRM2, LYRM4, LYZL2, MAB21L3, MACF1, MAD1L1, MAEA, MAG, MAGEA10, MAGEA12, MAGEA4, MAGEC1, MAGEE2, MAGI1, MAGI2, MAGI3, MAGOHB, MAL2, MALL, MAML2, MAML3, MAMSTR, MAN1C1, MANF, MAP1S, MAP2, MAP2K6, MAP3K1, MAP3K15, MAP3K5, MAP3K9, MAP4K1, MAPKAP1, MAPT, MARF1, MARK2, MARK4, MAT1A, MB, MBD6, MBNL2, MBP, MBTD1, MCC, MCF2L, MCF2L2, MCM7, MDFI, ME1, MECOM, MED13L, MED24, MED25, MEGF9, MEIG1, MEIOB, MERTK, MESP1, MEST, METAP1D, MFHAS1, MFN2, MGAT5, MGMT, MGP, MGST1, MICAL2, MIER1, MIGA2, MINK1, MIPEP, MISP, MKS1, MLEC, MLIP, MLPH, MMEL1, MMP1, MMP11, MMP13, MMP16, MMP26, MMRN1, MMS19, MNDA, MNMIP1, MOB3A, MOCOS, MOG, MON1A, MPC1, MPL, MPPED1, MPZL2, MR1, MRGPRD, MRM3, MRNIP, MROH2B, MRPL15, MRPS25, MRPS28, MRPS9, MSI2, MSLN, MSMB, MTCH2, MTERF4, MTFR1L, MTIF3, MTM1, MTMR11, MTPN, MTSS1, MTUS1, MUC1, MUC15, MUC2, MUC20, MUC21, MXI1, MXRA5, MYCBP2, MYH1, MYH4, MYL5, MYO18A, MYO1E, MYO1F, MYO7A, MYOF, MYOM2, MYORG, MYT1, MYT1L, NADK, NADK2, NAPEPLD, NAV1, NAV2, NBL1, NCCRP1, NCKAP5, NCOA2, NCOA7, NCOR2, NDRG1, NEB, NECAB3, NECTIN4, NEDD4L, NEDD9, NEK11, NEK6, NET1, NEURL1, NEURL3, NEXN, NFATC1, NFE2L2, NFIA, NFIB, NFKBIZ, NGEF, NHEJ1, NHLRC1, NHSL3, NIBAN2, NIN, NKPD1, NLRC3, NLRP11, NLRP12, NLRP13, NLRP3, NLRP4, NLRP8, NME2, NOB1, NOD1, NODAL, NOS1, NOSIP, NOTCH3, NPAS2, NPAS4, NQO1, NR0B2, NRBF2, NRG3, NRP1, NRROS, NRSN2, NRXN1, NRXN2, NRXN3, NSD2, NSG1, NSMCE2, NSUN7, NT5C2, NTF3, NTM, NTMT2, NTN1, NTRK3, NTSR1, NUAK2, NUDT4, NUP210L, NUP98, NXN, NXPH1, NYAP2, OAT, OBSCN, OBSL1, OC90, OCA2, OCLN, ODAPH, OLFML2B, OLFML3, OPA3, OPCML, OPN3, OPRD1, OR10G4, OR10J1, OR10K2, OR10X1, OR11A1, OR12D2, OR14A16, OR14C36, OR14I1, OR14J1, OR1A1, OR1A2, OR1C1, OR2A5, OR2B11, OR2C3, OR2F1, OR2G2, OR2G3, OR2G6, OR2H1, OR2L13, OR2L2, OR2L8, OR2M2, OR2M3, OR2T1, OR2T10, OR2T3, OR2T34, OR2T6, OR2T8, OR2W1, OR2W3, OR3A2, OR4A15, OR4A16, OR4C15, OR4C16, OR4D1, OR4D2, OR4K5, OR52B2, OR52J3, OR5AN1, OR5B12, OR5B3, OR5D13, OR5I1, OR5L1, OR5L2, OR5V1, OR6B3, OR6F1, OR6K2, OR6K3, OR6K6, OR6N2, OR6T1, OR6Y1, OR7C2, OR7D4, OR8B12, OR8H3, OR8J3, OR9A2, OR9G4, ORAI2, OS9, OSBPL3, OSBPL6, OSGIN1, OSMR, OTOR, OTUD7B, OTX1, P2RY2, P4HA3, PACSIN2, PADI1, PAEP, PAK1, PALM2AKAP2, PAM, PANX2, PAPOLG, PAPSS2, PAQR6, PARK7, PARN, PARP11, PATE3, PATJ, PATL1, PAWR, PAX2, PAX3, PBX1, PBX4, PBXIP1, PCDH17, PCDH9, PCGF1, PCK1, PCMT1, PCNX2, PCSK5, PCYT1B, PDAP1, PDE2A, PDE4C, PDE4D, PDE6B, PDGFA, PDGFD, PDIA6, PDIK1L, PDLIM2, PDSS1, PDSS2, PDYN, PEDS1, PEG3, PELI2, PER2, PERM1, PERP, PEX19, PFKFB2, PFKP, PFN2, PGAM2, PGC, PGCKA1, PGD, PGLYRP4, PHACTR1, PHACTR2, PHACTR3, PHEX, PHKG1, PHLPP1, PHTF2, PIK3C2G, PIK3CD, PIK3R1, PIK3R5, PIP5K1A, PITPNC1, PIWIL1, PKHD1, PKNOX2, PKP3, PKP4, PLA2G10, PLA2G12B, PLA2G4E, PLA2G4F, PLAAT4, PLBD2, PLCH1, PLCH2, PLEKHA6, PLEKHA7, PLEKHF2, PLEKHG7, PLEKHM2, PLEKHM3, PLIN5, PLPP3, PLPP4, PLS1, PLS3, PLSCR5, PLXNB1, PLXNC1, PMVK, PNLIPRP1, PNMA5, POF1B, POLD2, PON2, PON3, POR, POTEC, POTED, POU2AF3, PPARD, PPARGC1A, PPCDC, PPDPFL, PPFIA1, PPFIBP2, PPIL4, PPIL6, PPL, PPM1L, PPP1R14B, PPP1R18, PPP1R3B, PPP2CA, PPP2CB, PPP2R1B, PPP3CC, PPRC1, PPT2, PRAG1, PRAME, PRAMEF20, PRDM16, PRELP, PREX1, PRG3, PRICKLE1, PRIMA1, PRKAG2, PRKAR1B, PRKAR2B, PRKCA, PRKCB, PRKCE, PRKCQ, PRKD1, PRKN, PRLHR, PRLR, PRND, PROC, PROCA1, PROKR2, PROM1, PROM2, PROZ, PRR15L, PRR18, PRR5-ARHGAP8, PRRC2A, PRRT3, PRRX2, PRSS1, PRSS27, PRSS58, PRSS8, PRTFDC1, PRTG, PSD3, PSD4, PSMB2, PSMB7, PSMB9, PSMD14, PSME3IP1, PSORS1C1, PTCH2, PTDSS1, PTK2, PTK7, PTP4A1, PTPN12, PTPN14, PTPN6, PTPRE, PTPRG, PTPRN2, PUM1, PURG, PUSL1, PXDNL, PYCR1, PYHIN1, QTMAN, RAB11FIP3, RAB17, RAB25, RAB33B, RAB37, RAB7A, RAB8B, RABGAP1L, RABL3, RAD51B, RALGPS1, RALYL, RAN, RANGRF, RAP1GAP, RAP1GAP2, RAPGEF4, RARA, RASA3, RASAL1, RASAL2, RASAL3, RASD1, RASEF, RASGRP2, RASIP1, RASL10B, RASSF3, RAVER1, RBBP8NL, RBFOX1, RBFOX3, RBKS, RBM15B, RBM19, RBM47, RBM5, RBMS1, RBMS3, RBP3, RBP7, RBPMS, RCBTB1, RDH10, RECQL5, REG1A, REG1B, REG3G, REP15, RERE, RESF1, RETREG1, RFESD, RFLNA, RFPL4A, RFPL4B, RFTN2, RFX4, RGMA, RGS1, RGS11, RGS5, RHBDD1, RHEB, RHOB, RHOBTB2, RHOBTB3, RHOC, RILP, RIMS1, RIN2, RIN3, RIPOR2, RIT1, RMDN2, RNASE4, RNF144A, RNF186, RNF207, RNF43, ROR1, RORA, RORB, ROS1, RP1, RPH3A, RPH3AL, RPL24, RPS26, RPS4X, RPS6KA2, RPS6KC1, RREB1, RRM2B, RRP15, RSPH3, RSPRY1, RTKN, RTN4, RTN4RL1, RUNX1, RXRB, RYBP, RYR1, RYR2, RYR3, S100A10, S100B, S100P, SAAL1, SACK1A, SACK1H, SAMD9, SAMM50, SAXO4, SBF2, SBNO2, SCAMP5, SCCPDH, SCD, SCEL, SCFD2, SCG5, SCGB1D1, SCIN, SCN4A, SCNN1A, SCNN1D, SCRN3, SDC4, SDCBP2, SDCCAG8, SDK1, SDK2, SDR16C5, SDR42E1, SEC14L5, SEC23B, SEC63, SECTM1, SELE, SELENBP1, SELENOI, SELENOV, SEMA3B, SEMA3D, SEMA4A, SEMA5A, SEMA6A, SEMA6B, SENP7, SEPHS1, SEPHS2, SERPINA10, SERPINA3, SERPINA4, SERPINA6, SERPINB11, SERPINB5, SERPINC1, SERPINF2, SF3A3, SFN, SFSWAP, SFTA2, SFTPD, SGCD, SGK2, SGMS2, SGSM2, SH2D3C, SH2D4B, SH3BGR, SH3BP4, SH3GLB2, SH3PXD2B, SH3RF3, SHANK1, SHANK3, SHB, SHISA9, SHMT1, SHROOM3, SHTN1, SIAH3, SIGLEC12, SIGLEC14, SIGLECL1, SIK1, SIK2, SINHCAF, SIPA1L1, SIRPA, SIRPB1, SIRPD, SIRPG, SIX4, SIX5, SKI, SLA2, SLAIN2, SLAMF8, SLC10A6, SLC11A2, SLC12A5, SLC15A2, SLC16A5, SLC18A1, SLC19A2, SLC1A2, SLC22A10, SLC22A12, SLC22A23, SLC22A24, SLC22A9, SLC24A3, SLC24A4, SLC25A30, SLC25A37, SLC29A2, SLC2A13, SLC35B3, SLC35D2, SLC35F3, SLC35G1, SLC36A1, SLC38A8, SLC39A10, SLC39A11, SLC39A12, SLC39A13, SLC39A2, SLC39A4, SLC44A2, SLC44A3, SLC44A4, SLC45A1, SLC45A4, SLC46A3, SLC4A1, SLC4A10, SLC4A1AP, SLC4A2, SLC4A7, SLC51B, SLC67A1, SLC67A2, SLC6A12, SLC6A13, SLC6A19, SLC75A1, SLC7A11, SLC8A1, SLC8A3, SLC9A3, SLC9A9, SLC9C1, SLCO4A1, SLIT3, SLITRK6, SLMAP, SMAD3, SMAD7, SMCO4, SMG6, SMOC2, SMPD3, SMTNL1, SNCA, SNCAIP, SNED1, SNRNP48, SNRPE, SNTB1, SNTG1, SNTG2, SNX10, SNX27, SNX8, SOD3, SORBS2, SORBS3, SORCS2, SORCS3, SORT1, SOX15, SOX6, SOX8, SP3, SPACA7, SPAG1, SPAG17, SPATA13, SPATA46, SPATS2L, SPECC1, SPEF2, SPIDR, SPINT1, SPINT2, SPMIP5, SPON1, SPOPL, SPRING1, SPRR1A, SPRR2A, SPRR2D, SPRR2E, SPRR2G, SPRR3, SPRR4, SPSB4, SPTA1, SPTB, SQSTM1, SRARP, SRBD1, SRC, SRD5A3, SRGAP1, SRRM4, SS18L2, ST3GAL3, ST3GAL4, ST6GAL1, ST6GALNAC1, ST6GALNAC4, ST6GALNAC5, ST8SIA3, STAG1, STAT1, STAT4, STAU2, STIM1, STIM2, STK24, STK32B, STMN1, STN1, STOX2, STPG2, STPG3, STX19, STX1B, SUB1, SULF1, SULF2, SULT2A1, SUPT6H, SUSD6, SVIL, SVOP, SYBU, SYN3, SYNE1, SYNE2, SYNE3, SYNE4, SYNJ2, SYNJ2BP, SYT11, SYTL2, TACC2, TAF4, TAF4B, TAFA4, TALDO1, TANGO6, TAP1, TAPBP, TAS1R3, TAS2R38, TASOR, TATDN1, TBC1D1, TBC1D14, TBC1D2, TBC1D22B, TBC1D24, TBC1D2B, TBC1D32, TBC1D4, TBC1D8, TBCD, TBCEL, TBXA2R, TC2N, TCAIM, TCERG1L, TCF12, TCHHL1, TCIM, TCL1B, TCN1, TCP11L2, TDRP, TEAD1, TEAD3, TECTA, TEF, TENM2, TENM4, TENT5B, TEX29, TEX55, TFAP2E, TFF1, TFF3, TG, TGFBR3, TGIF1, TGIF2LY, TH, THADA, THBS1, THNSL2, THRB, THSD4, THSD7B, TIAM1, TIAM2, TIMP2, TINAG, TIPE3, TIPIN, TK2, TKT, TLL2, TLN2, TLR4, TM2D3, TMC8, TMCC3, TMED6, TMEM100, TMEM126A, TMEM132B, TMEM132C, TMEM132D, TMEM132E, TMEM135, TMEM154, TMEM177, TMEM182, TMEM201, TMEM205, TMEM209, TMEM230, TMEM266, TMEM33, TMEM41A, TMEM47, TMEM51, TMEM63C, TMEM79, TMEM87A, TMIGD1, TMPRSS11F, TMPRSS13, TMPRSS3, TMPRSS4, TMTC1, TNFRSF8, TNFSF8, TNIK, TNK1, TNR, TNRC6C, TNS1, TNS3, TNXB, TOLLIP, TOM1L1, TOP6BL, TOX, TOX3, TP53BP1, TPD52, TPK1, TPM3, TPM4, TPO, TPRG1, TRAF1, TRAK1, TRAP1, TRAPPC9, TRERF1, TRIM11, TRIM16, TRIM2, TRIM27, TRIM40, TRIM51, TRIM58, TRIT1, TRPM2, TRPV6, TRRAP, TSKU, TSNARE1, TSPAN1, TSPAN14, TSPAN5, TSPAN8, TSPEAR, TTC23, TTC33, TTC39A, TTC7A, TTLL8, TTN, TULP4, TUT1, TWIST2, TXNDC5, TXNRD1, TYW5, UAP1, UBAC2, UBASH3B, UBE2D1, UBE2E1, UBE2R2, UBE2V1, UBE4B, UCN3, UNC13A, UNC5D, UNC79, UNKL, UQCR10, URAD, USP13, USP29, USP43, USP47, UST, UTP23, UTRN, VAC14, VAMP5, VAT1L, VAV1, VAV3, VEGFA, VEZF1, VOPP1, VPS13D, VPS35L, VPS37B, VPS37C, VPS53, VRK1, VSTM2A, VSTM5, VTCN1, VTI1A, VWA3A, VWA5B2, VWA8, VWCE, WASHC4, WASL, WDFY2, WDPCP, WDR20, WDR25, WDR27, WDR35, WDR36, WDR37, WDR54, WDR64, WDR70, WDR81, WDSUB1, WFDC1, WFDC10A, WHR1, WIPF1, WIPI1, WSB2, WSCD2, WT1, WWOX, XAGE5, XDH, XIRP1, XKR6, XKRX, XRCC2, XXYLT1, XYLT1, XYLT2, YIPF4, YIPF7, YOD1, YPEL2, YTHDC1, YTHDF2, YWHAB, ZBED3, ZBTB11, ZBTB12, ZBTB20, ZBTB22, ZBTB40, ZBTB46, ZCCHC14, ZDHHC1, ZDHHC11, ZDHHC9, ZEB2, ZFAND2B, ZFHX3, ZFHX4, ZFP41, ZFP69, ZFPM2, ZFTRAF1, ZFYVE21, ZHX2, ZIM3, ZMIZ1, ZMYND11, ZMYND15, ZMYND8, ZNF219, ZNF22, ZNF280A, ZNF282, ZNF366, ZNF385A, ZNF385B, ZNF397, ZNF423, ZNF511, ZNF517, ZNF536, ZNF572, ZNF589, ZNF611, ZNF615, ZNF704, ZNF710, ZNF716, ZNF735, ZNF772, ZNF790, ZNF80, ZNF804B, ZNF831, ZNF860, ZNRF3, ZSCAN1, ZSCAN18, ZSCAN2, ZSCAN5B
